Source: Rummagene, which extracts columns of genes from supplementary tables. Genes are given as human symbols even where the study used another organism, and not in the table's order.

Genes (884): ATP6V1D, COL8A2, EDA2R, FBP1, WIPI1, APAF1, WDR43, BBX, NHP2, UNG, GEMIN2, MROH1, ADGRA1, STK38L, ADCY10, FBXL2, TRPC4, BTG1, ARID3B, CDT1, AHCY, TBC1D8, CYBC1, GMEB1, THAP8, RPS14, EIF4A1, VHL, CFAP144, ADCYAP1R1, PLCXD1, PHB1, NPW, CAGE1, NEMF, EXOC5, TIMP1, SRP9, WDR76, CCDC170, KIFC3, TEX9, RBAK-RBAKDN, PIDD1, GADD45A, RPRD1A, ARHGEF40, UNC13C, COA6, TMEM179B, SNED1, IGFBP4, ISCA2, TAFA4, SCN4B, ARRDC3, CDON, GATA2, NXT2, RPP25, RAP2B, RPL7, ZNF367, TRPM3, NDUFA1, EHHADH, CAMK1G, HLA-C, MKNK1, CYFIP2, FSCN2, TRAF4, PHKA1, STPG1, ACER2, PGPEP1, FDXR, ZNF268, AHRR, GRP, SCAI, CNOT6, H3C10, C4A, COL4A1, MYLK4, NRAS, FEN1, HSPA4L, STAC3, DDB2, TCEAL7, TMEM106B, GYPC, TXNDC9, ZFHX2, CCDC74B, MINDY2, RFK, F3, GSKIP, RAP1GAP, SASH3, ENO4, MIMS2, LYPLA1, LEF1, PLP1, OSTC, ALKBH5, SLC68A1, RPL6, RAMAC, CCDC110, OR5K1, KLRF2, GRHL3, DTWD1, TP53INP1, SDK2, MOB1B, TAF10, SRP14, RPS27, PABPN1, CMBL, VAT1L, ITGB1, RPS7, EEF1B2, FLAD1, LMBR1, ORC1, FNDC3A, RPL39, ACTA2, TC2N, AK3, AP3S1, MAML3, COX7A2, USH1G, BTF3L4, EPHA2, EIF3K, MRPL33, MRPL45, PCNX1, PFDN1, UCK2, EID3, UBE2B, GUCD1, SESN2, BCL3, SAMD4A, UAP1L1, NEURL1B, ANKLE1, KPNA1, MAT2B, RAB4A, SP110, C1QTNF9B, HPCA, ORMDL3, QRFP, RASGRF1, GHDC, ATE1, BLOC1S2, COMMD6, CXCL12, BTF3, F11R, RPS24, DRAM1, GNG4, PTRHD1, TOR4A, AMER3, C1orf159, MRPL51, NRG1, PPIB, PDE3A, CLSPN, NDUFAF8, CCDC57, BTG2, LRRTM2, NDUFB6, ZNF287, PDXK, NOTCH1, CCN2, PRKAB2, TCEAL1, IDI1, CYP4A22, RGS12, DNAJC2, SYN2, THRB, NPY5R, ISCU, MPG, SLC9A1, SCMH1, RPS13, LEP, PRDM12, EIF4A2, MAGED4, PTPDC1, EIF3M, CCDC137, RNF215, TNKS2, DCP1B, PSD, TXN, BZW1, PERP, PRSS16, OSBPL10, DOK4, ZNF512B, RBIS, CCNG1, VPS16, BBS10, UBE2N, RPL12, BCL2L1, CLNS1A, ENY2, ALAD, SMIM10L2A, RPL21, SAMTOR, NPM1, HNRNPCL1, NFIB, TP53I3, GOLGA8B, SLC35F6, CATSPER4, CCDC106, TMEM268, PACS1, COX6C, RAB5IF, ROBO3, CPEB1, WFDC1, NEURL1, RMI2, OLFM2, ANKRA2, RRM2B, PKN2, H2BC5, DNAJB4, PRDM1, ROMO1, RDH13, C6, PLCL2, ARMCX2, LRATD2, UNC5CL, NGFR, PRKX, EPPK1, AGTRAP, VN1R1, ZNF804B, SP140L, RTKN2, POLH, PPEF1, ISL2, ASCL1, CSNK1A1, PGF, RPL32, ZNF554, RCN2, ZNF587, CUEDC1, MAS1, SCN3B, NSA2, ASL, KIF13A, FANCG, RPL14, PAK5, SLX9, DCUN1D2, ZMAT3, BSX, RHBDL2, SMIM11, RBX1, RSL24D1, B4GALNT1, EAPP, CEP68, MS4A6A, SNRK, SAMD9L, EEF1A1, SSTR2, IER5, TMA7, FBXO22, MCM10, CRYGS, HLA-B, B2M, EIF3E, RPS9, RPS15, FSIP2, RAD51C, FGF2, RGS2, SGMS1, SLC12A8, NTPCR, FOXO6, PFDN5, TSKS, CSF1, HOXC13, ATP5MC2, HELT, PARN, RPS15A, PCDH11Y, YBX3, LHB, SCRIB, RIC1, SLC30A1, NOPCHAP1, TENM3, KLC4, MRPL49, CDK10, RPL29, BACE1, SPATA18, NME1, ATP6V0B, ZNF793, MCM4, CUL9, SAXO5, COX7A2L, C9orf152, ACADM, COPS5, GDF15, CRPPA, FUNDC2, COX7C, KLF16, LRFN5, RPS6KL1, PACSIN3, RPL5, STC2, NACC2, RIDA, RPS27L, MBTPS2, HSPA1B, NUP133, RPL18A, ELFN1, SERTAD2, KCTD7, DYNLL1, MAVS, MOSPD1, RPL27A, TUBG1, NDUFB3, RPS16, SPATA20, RPS25, TMEM14C, SELENOK, TOB1, PCDH20, COPS2, GALNT2, SBF2, DHX58, GNG12, SAMHD1, SESN3, SRSF8, PARP3, VIPR1, FAS, MOK, RPL31, SNRPD2, LMO2, CEP120, POMT2, PJA1, ATP5IF1, BTBD10, AICDA, ANKRD13A, SEC16A, CORO1A, NEUROG2, NLRP8, LSM7, NARF, CFAP69, RPL9, GCNT2, MRPL13, RPS3A, GOLGA8A, PAQR4, COL9A1, CCDC148, IKZF5, WNT5A, TBX6, ESPN, PHKA2, OLAH, TRUB1, PSTPIP2, RPL30, DSCAM, WBP2NL, MRPL39, SEM1, RFX3, FCSK, ADM2, GPX1, TMTC3, COMMD10, CD58, DHFR, NDUFS4, METRNL, B3GNT5, TRMT112, CHAF1B, SDC1, BCAS3, LGALS3, CFAP70, RPS18, RPL38, TOMM20, SPTSSA, LTAP1, PHLDB3, SPRTN, CD70, FGB, ZNF654, SPCS3, OST4, TJP1, SMCO4, RETSAT, ZC3H12C, TYMS, TMT1A, ALG11, LZTS3, NOP10, GJB1, CNIH4, NTRK2, CCHCR1, CDH8, TMEM183A, PARD6G, MSH5, LCN9, ATP6V1G1, BOK, RPS5, MAP3K10, SOX21, CEMIP2, TCEAL8, PHF6, CROT, ASCC3, TEKT2, C21orf91, CENPL, TWF1, POLR2L, PHPT1, EDDM13, TRAPPC13, UNC5B, FAU, MAGEA4, RPL24, CKS2, ARMS2, ELANE, LAMC2, FAT1, IGLL1, AHCTF1, ENDOV, PRDX6, PEX26, SINHCAF, E2F1, HSD17B7, IQCC, UBB, MRE11, C3orf70, PLCXD3, PNRC1, NDUFA2, RWDD1, SLC25A33, GPR156, NFYA, PTGFRN, C3orf49, KCNJ3, COA4, NDUFS5, RPS19, ELFN2, PDZRN4, FSAF1, PYY, RPL19, TANC1, LRRC56, SUB1, RGS20, CWC15, CFAP96, ANTKMT, ZBTB25, SESN1, UBASH3B, TFAM, STARD3NL, GPM6B, PCNA, DCPH1, HIP1R, SULT1A1, RPL35, QRICH2, BRMS1L, RIPOR2, SLC39A2, DNAJB1, XPC, MYO6, RPS23, LRRC7, H2AC6, HNRNPC, PMP22, CCDC126, BTG3, PJVK, RPS29, SLC25A19, ACTN1, CNTROB, ZC2HC1C, CACHD1, RPS12, CYP4V2, ZBTB21, KRCC1, JAG1, CD8B2, RNF112, MT-ND2, RPS3, SH2B1, GSDMB, OXR1, MDM4, RNF157, MTCL1, SELENOM, RFX7, TSPAN6, GOLGA3, PDGFC, CCNB1IP1, GABRG3, RPL23, RGL1, EEPD1, DPP7, COX6B1, CYSRT1, ARHGAP42, TRIM32, FBXW7, TEAD4, TRIM49B, RSPO2, SOWAHA, TNFRSF10B, LRRC42, CDIP1, CYP4F2, MORC4, BMP7, RPS21, IKBIP, TRIM4, HEYL, TNFRSF10D, DRP2, TMEM68, SBNO2, KAT2B, DNASE2, E2F7, ZBTB22, EI24, METTL8, CLDN18, RPL35A, FABP7, ACTR3B, HINT1, TMEM131, CETN3, NTN1, PCNP, FOSL1, TSPAN11, RPS11, INKA2, RNF19B, H2AC18, CDKN1A, KCTD1, ATP5PB, TVP23B, NUP37, TNFSF9, ARFGEF1, AXL, HBA2, SLC13A5, DCBLD2, CDKN2B, VBP1, RPL11, RPL8, EEF2K, ST14, DAXX, CTNNB1, CCDC90B, NUDT15, XPO5, PMS2, FRZB, USP2, SUSD6, RBM12B, SEC61G, RBM38, SLC22A12, PTS, STXBP6, RPL41, ABCA13, RPL34, UBE2Q2, STXBP2, PMAIP1, SNRPG, ARHGAP4, BMF, RPL37A, PTPN14, GASK1B, CDCA7, PLXNB2, TRIB3, SNRPE, PLEKHF2, TPT1, COQ8A, TRIP6, SELENOT, COXFA4, IARS1, RPSA, INPP5D, COX4I1, ACKR2, HIGD1A, SNX14, SLC16A4, NRARP, BAX, FGA, ATPAF2, WDR27, NSL1, RPL13A, RPL37, ARL4A, HSPB1, RALGAPB, ZNF397, PDE2A, H3-3A, RPS26, PSPH, TMEM258, COLEC12, SKAP2, H3C2, VCX3A, DYTN, PARP2, NDUFB5, NAP1L1, MDM2, RBM3, DUSP14, BBC3, CXCR4, ADGRL2, RPS27A, H3C8, GRIA3, DLK1, RERG, RPL18, ANKRD13D, PRAG1, TMSB4X, RPL27, ZNF561, PLK2, RPL3, NAV3, RPS20, ZNF454, HSPA1A, CD2AP, RPLP0, IFI27L2, ESYT3, FNDC5, EIF3I, KCNIP2, TRABD, TRIM22, KANK3, FBXO24, H1-4, CAPZA2, RPL10A, NDFIP2, ZNF385A, FBXO6, CCZ1, SCHIP1, TMEM14A, PELI1, LPXN, CDKN1C, PEX2, STX2, APOBEC3C, CYP51A1, CDCA7L, ABLIM3, LSM8, RPLP1, ABTB2, KITLG, RAB8B, DHRS3, EVX2, S1PR3, CEP85L, TMEM126B, RASGEF1B, RPP25L, RPS8, TAP1, SLC75A1, FAM234B, AEN, CCL25, MCM6, PGAM5, MRPL47, SLBP, UGT3A2, RPSA2, PHLDA3, ZBTB16, P3H3, UQCRB, B3GALNT2, STAT3, KCNQ4, TRIM47, KCNN4, LGI4, HORMAD2, EDEM3, ZNF713, SERPINE1, UGT2B4, CAMLG, TIGAR, PSMB1, STARD4, TMC5, PLK3, RPS6, SDR9C7, CBS, PPM1D, SIX2, TRIAP1, ST18, SERTAD1, RNASET2, MRPL14, BMP2, UBL5, TNFRSF10C, SAC3D1, NOMO2, PANK1, RPL17, TRIM39, POU3F1, SHQ1, RNFT2, CABYR, NT5DC3, PRRG1, UPF3A, SSR4, FAM227B, TAF1B, UQCRH, NHERF1, CYP2C8, PAIP2, FRMD5, RPL36, GOLGB1, RAB34, RAD54L, NUTM2E, FST
Column: mmc3.xlsx-D56_05Gy_6h-gene_name

Genes (1832): ECHS1, PPIB, RIC1, ATP5MC2, LRRTM2, PJA1, SYNGAP1, RET, BCL11B, PPA1, TMEM45A, COX5A, GOLT1A, DRP2, OSCP1, ATP2B2, UFC1, NSA2, COL4A6, PLAAT1, ATP6AP2, HRAS, PTGFRN, NDUFB2, RPL37A, PKHD1, TRIP6, TMEM160, CD9, PAQR8, MRPL33, PREX1, NCOA1, TNRC6A, NUDT5, ATP6V0B, B4GALNT1, EVI5, PRCP, DMAC1, DPM3, E2F4, TMEM94, SPRED2, ZKSCAN2, TSKS, CNIH4, ARL14EP, LHX1, CFAP90, NSRP1, RAB11FIP3, NDUFA2, UHRF1, TBC1D8, PRMT1, TMEM179B, C21orf91, MFSD11, PCDHGA11, POLR2L, TMSB10, ERAP1, SNED1, S100A2, BAG1, HNRNPCL1, METTL2B, PCMT1, PYURF, ZNF623, STN1, JAK2, ANXA11, RPS24, FAM229B, CDC20, MRPL36, CORO2B, ANXA4, PRRC2C, HMCN2, RAB1A, NDUFS4, NDUFB1, MYOM1, ATP5IF1, CD63, SPRTN, LGALS1, S100A6, COX5B, SSR2, METRNL, ARRDC1, EBF1, ATP6V1G1, RNF4, MORC2, SMIM8, MED21, FLNC, METTL5, PLXNA1, PHKA2, VSTM2A, HDDC2, LYRM1, TRIM22, ERCC1, RPL7, PEX26, SEC11C, BCL3, MYCBP2, TNFRSF10B, BTF3L4, COA3, ATP6V1D, TNFRSF10C, UBA52, BLTP1, DNMT3B, ZNF549, CLDN1, PANK1, TMC5, RIMS3, SLC35E2B, POU2F1, EIF2B3, LCN9, INAFM1, ZNF397, RPS8, LDAF1, RNF13, TRH, OCIAD2, METTL4, DCPH1, KCTD7, SPATA7, TATDN1, SRGAP1, ERLEC1, ZNF385A, RCN2, RPL17, PSMB3, BSN, ZFTA, KIF3C, CENPF, SCML1, PLK3, RPL8, PRKAB2, MRPL45, AGA, BCAS2, PSMA4, MNAT1, HEBP1, SRCAP, ARID1A, CLSPN, MICA, MINDY2, PRDX3, SYN3, PYGL, RPL38, PTGDS, DPCD, CECR2, F11R, BHLHE22, SELENOF, EIF3M, NENF, KGD4, ZNF8, STARD3NL, RPS9, ZNF512B, ZNF586, ANKRD46, CDC6, CBX2, PHF19, LAPTM4B, PPRC1, TRAPPC4, CETN3, KCNJ2, STK35, DIRAS2, H2BC6, CAPZA1, RPL23, CCNH, CSPG4, GRM1, FSTL1, CAMK1D, GFRA1, CALM2, GOLGA7, ETV5, SCRG1, ATP5F1C, ZFAND6, STOML2, MDM2, GSE1, HMGCL, TMEM50B, UQCRQ, CAPZA2, LAMTOR5, FAM162A, MYCN, H2BC5, NDRG4, PHC1, GABARAPL2, NXPH3, RNF144A, EMC4, RPL32, TRIM66, ARHGAP21, DUSP26, TRPC4, MED30, TMED7, RPL28, LRRC58, CCNJ, SEPTIN3, CALD1, ARHGEF26, ADAMTSL1, TXNDC9, FOXP1, MMADHC, HMGXB4, NHERF4, UXT, SNRPB, CNOT8, MPC1, RAD54L, PHLDB3, NXT1, RPS15, COX6A1, DSC3, ATP5F1A, ASCC3, ATP5MF, TXN, CIAO2A, CCN2, STXBP2, RPS27L, PMP22, NDUFB11, COX4I1, ORC4, ABAT, ABL2, CUEDC2, COMMD6, BAHCC1, DCHS1, HES1, CENPW, BTG2, DRC3, MYO10, EID1, RAP2B, ATP5F1E, TMEM141, HMGN4, PPIH, RPS25, PPIL1, GUCD1, RIMS4, TNFSF9, RAPGEF5, KCNN4, MTHFD2, TIPE1, DNAJB4, SDF2, PTPN9, ATAD5, FGFR3, ACBD6, GP1BA, POMP, RPL36AL, CPQ, CEP85L, BBS10, GLYR1, RPL39, PPP2R3C, UAP1L1, TCEAL1, RPS13, TMSB4X, LZTS1, MTMR3, ZNHIT1, FBXO2, POLH, CYP26B1, FUCA2, ASPM, C1orf50, FAM216A, NRL, HSPE1, DCX, CRABP2, PCDH9, C5orf15, MRPS23, PSMC6, H2AC6, AIG1, RHBDL2, SRI, KMT2D, ASB2, ATRAID, RNF2, NKX1-2, SESN1, ARL4A, ELOC, PCDHA13, PMF1, FHIP1A, ATP5PO, RPS21, GPX7, IGFBP4, RSL24D1, FANCC, RPS28, COQ5, NINJ1, SOX13, PAG1, UQCRB, OR5K1, CTTNBP2, GYG1, RPP25L, URB2, PRDM4, FBXL16, LAMC2, GAD1, PCCB, SNRPF, RPL35, EFR3B, ARPC5, TNFRSF10D, ZHX1, MN1, NOPCHAP1, CBX4, SDHAF2, RGS12, CACNA1H, SCN4B, SUMO2, SCOC, CMC1, UNC13C, KLHDC7B, PCDH8, CAMKK2, RPL13, AMER3, YAE1, SPR, CCN3, IER5, KLHL21, TTC3, PFDN1, DRAM2, RNFT2, OST4, RPS2, CLK1, TYMS, RPL30, DST, CDH8, CRYBG2, CCNB1, KNOP1, GNG12, TRIM32, COPS4, EEF1E1, ANKRD39, EIF3F, RGMB, MAT2B, STMN1, TPT1, KCTD6, KLHL29, ABCA1, PHYH, PPA2, BAK1, GSTO1, ANKRD37, EI24, BUD31, TCEAL7, ZMAT3, ROMO1, ZNF229, GLMN, COA4, TTPAL, SLCO3A1, HUNK, PFDN5, ENY2, GPN1, LIF, NDUFS6, PRSS57, OTUD3, SDR9C7, SMDT1, PSTPIP2, DTD1, ANGPTL5, REEP5, PSMD10, CENPH, ZNF618, DBF4B, EIF1, JAG1, MOB4, TIMM17A, GPR161, MTTP, PSMA7, ZNF561, ELL2, MCM10, TACC3, POLR2H, SNX3, PCNT, H2BC9, ADM, FAU, SAPCD2, DDX51, MARK3, MRS2, THOC7, EIF3I, ANAPC11, NR1I3, NDUFA3, GRK3, PPM1D, HADH, SYT4, SULT1B1, GTSE1, CRYZL1, EN2, PBDC1, CGB7, STARD13, PACSIN3, S100A4, RABGGTB, CPEB1, FAM111B, PLCXD1, MEX3A, CHAF1A, NUTM2G, COX7C, C1orf159, AKR1C1, RPL10, MTNR1A, TMEM178B, TAS1R3, APOBEC3F, LOXL3, NUTM2E, SYCE1L, LURAP1, ADCY1, CACNA1A, TRNAU1AP, CPXM1, TP53INP1, MTFR1, BTG1, CUEDC1, WDR17, NDUFB10, RGL1, HTR1B, QRICH2, ATP5MG, TEK, TOMM22, INSIG2, GPN2, NTN1, NDUFA1, GRIN2B, NME1, RPLP1, RPL13A, CETN2, PSMB4, PSMA5, MRPL48, NAA20, CSRP2, BEX3, GOLGA3, MRPL39, CLEC4G, QARS1, C9orf152, SCP2, NDUFB4, FAM168B, TOMM7, SLC32A1, ARHGEF10L, ZNF445, NXT2, YPEL5, PQBP1, TFDP2, PRDX4, CDH20, ALAD, TBL1X, TNIP2, AHRR, THYN1, TRAF4, OSR1, RBFOX2, ESD, MCM6, ISCU, CALCRL, PARD6A, TRMT10C, NUDCD1, CDCA7, KCTD15, TSSK6, CGRRF1, CMBL, TULP4, CHCHD2, SLC22A12, POGK, MIDN, ABHD4, RAB33A, EPHA4, DDB2, BBC3, ZNHIT3, MSX2, CYFIP2, EIF3K, ZNF226, SERTAD1, ELFN1, RPS3, ZPBP2, ZBTB24, SKOR1, H3-3A, NIPSNAP3A, MRPL49, COQ8A, TCEAL9, ARL6IP5, NDUFB5, ZNF783, MPG, CDK12, SESN2, CKS2, PZP, MYORG, FDX1, CHST11, RPS27A, PFDN4, YAF2, RPL27A, SLC30A10, BORA, MRPL1, RAB4A, TAL2, STX19, RRS1, LRP10, FER, TMEM68, NETO2, PIF1, EDDM13, HS6ST1, CBFA2T3, RPS20, SNRPD1, ZNF585B, ARL3, PRRG1, CHAF1B, LRIG2, GMNN, ZNF32, TMEM106B, NDUFAF8, EPPK1, LDHB, ANKRD11, CLDN12, SPATA18, RBIS, SRSF8, INSIG1, RPS6, DHRS3, MDH1, RPL11, IFI6, PFDN2, RPS27, SVIP, INKA2, KLHL1, MRPL51, ADRA1A, RBM24, MYL12B, HERC1, KCNA2, PTPRM, LRP4, ZCCHC14, PHOX2B, MRPL3, SSBP1, DMBX1, EAPP, PLEKHF2, CCDC85C, MTCH2, TANC1, TYRO3, RBM38, DYNLL2, GRK1, DSCAM, EEF2K, CCNC, IKZF5, PHLDA1, SKIC8, GNL3L, LRATD2, ZNF285, ATP5MK, GSKIP, CLNS1A, HSPA4L, TAF9, OXSM, COPS5, PACC1, NTPCR, PTPRN2, GPR150, SRP9, ATP5MC3, DYTN, SPTSSA, EXT2, LTAP1, PUS7L, PER3, CABYR, RAD51C, ANKRA2, SAC3D1, APLNR, TMEM64, ELFN2, SDC3, KIF23, COX7A2L, EXOC6B, EBF3, TMTC3, EIF4A2, EDIL3, HHIPL2, HNRNPC, COL1A1, ZSCAN25, SH3TC2, NOP10, BRD1, GAS2L3, STX8, CIMAP3, RNASEH2C, USH1G, UBB, TXNDC17, AZGP1, TIMM8B, BTBD10, GAD2, PPT1, AGO3, NSMCE2, COX6B1, PAQR7, RPL7A, ARHGEF11, LAMTOR2, OXR1, RTRAF, VHL, SF3B5, GLIS3, SAMTOR, DBI, FKBP1B, NRROS, RACK1, CHPT1, NOL9, ARL16, CCDC126, TM9SF1, ZMIZ1, SF3B6, RHEB, TSTD1, MRPL13, TMEM14C, AHCY, NCCRP1, SDCBP, POLR1D, TMA7, CDIP1, NLN, HORMAD2, RPL29, ESRRB, CHD3, DCTN6, FBXW7, PLEKHM3, CENPE, TRUB1, NEFL, ZNF79, DACT1, PHPT1, FAS, LRRC19, ANKRD16, RPS16, ZNF627, PMPCB, PLCXD3, TAF1B, FAM124A, NDUFA6, KRCC1, MTCL3, JRK, PDGFC, DOCK5, GTF2A2, TRAF3, SLC25A5, RPS7, ARRDC3, VPS53, MRPS33, CDCA8, SAT2, UQCRH, RAB9A, LRPAP1, MRPL43, STAU2, TRAPPC5, IQSEC3, RNF181, AP3S1, MSMO1, YWHAQ, NDUFA11, GDF9, DNAJC12, ORC2, MPRIP, NDUFB6, PHLDA3, NDUFS5, TSPAN6, FBL, BRD10, CHST1, CIAO2B, CA12, EEPD1, ZCCHC17, ZFP36L1, TTC33, ACER2, APOE, CISD2, MARCHF4, HPF1, MTUS2, PLOD2, RANBP1, COPS8, TPRG1, TRMT112, PNRC1, MOSPD1, LITAF, TRMT6, PRDM1, THRA, NDUFS3, FOSL1, RPS4X, SSR4, NME4, RPS19, GUCY2D, RPL4, SMIM10L2A, CCDC167, TIMM10, FAM156A, TAP1, TFAP2A, UBR7, RABGGTA, STRAP, REV1, TMEM14B, ATP8B2, COL9A2, PTS, NPM1, EMG1, PRDX6, TMEM208, DOK4, LTA4H, SPCS1, ZNF33A, SLITRK2, ZNF652, SLC35G2, TMEM101, C3orf70, MAD2L1, PCNP, FAM193A, TMEM14A, CEP55, DCLK2, IL22RA1, ZNF367, COXFA4, GTF2F2, CHST5, NPIPA1, ATP5ME, MRPL54, PRR18, COX11, NADSYN1, DOCK3, ZNF814, RPL21, C9orf72, ARL2, DVL3, RHOA, PTRHD1, ISOC1, TSPAN11, SDHAF3, SCN3B, LDB1, BCHE, C6, RPS3A, TUBB3, E2F1, TWF1, KLF13, COQ4, SIVA1, KIAA0753, ATP6V0E1, SERTAD2, MCTS1, CRYZ, CROT, LOXL1, EIF2D, SCCPDH, ZZEF1, ANKRD33B, SELENOM, CLDND1, DAPK2, DAD1, FGD4, SERF1B, NDUFAF2, VIM, DNAH14, WBP2NL, ZNF793, NDUFA8, ERH, EIF3E, ZNF277, SKP1, BACH2, ZFPL1, GRHL3, TOX3, PSMG2, MRPL41, UBC, OSTM1, UBE2Q2, COX7A2, GDF15, RPL6, RPLP2, RAP1B, EIF4A1, PARP3, ARHGEF40, RPL35A, WFIKKN2, BIN3, PATZ1, STEAP3, PCDH10, SLC25A17, IGSF11, PML, APOBEC3C, ACKR2, C14orf119, C3orf38, CYBRD1, TYR, MAFG, FOXM1, RBP1, GRIP1, ALKAL1, MLF1, HPDL, RBM28, ORC1, FDFT1, C1QTNF7, KIF18A, PRKG1, PSME1, NLRP8, INO80D, TCEAL8, MDM4, BRK1, SVBP, UBE2N, RBX1, ATXN1L, PHB1, LZTS3, GPN3, IFI27L2, KCNJ9, PARN, DYNLT1, H2BC10, UFD1, TEX9, RPS6KA1, ZHX3, PDZRN4, SNAPC1, SLC30A1, ABL1, RPH3AL, SRP14, DMRTA1, VN1R1, CPT1A, TIMP1, ANKS1A, RPL12, NFIB, NRP2, PWWP3A, MYL11, CDK6, IQCE, COA1, MTSS1, LPGAT1, NUP62, HMBOX1, RPS5, NDUFB3, MAMLD1, WNT1, CEP250, KCTD20, PAIP2, COX14, RPS18, SLC12A8, COPS3, ANAPC13, ITM2B, PTGES3, SLC25A33, DCTN3, ATE1, SAP18, RPSA, ATG5, SPATA13, SRPRB, FOXI3, TAB3, LSR, RPS14, PLK2, TK1, CCNB1IP1, POLR2K, TANC2, MAPK15, ATP10B, C6orf89, RHOH, LSM14B, CYC1, TBC1D2B, RPL5, GET1, GSTA1, IGBP1, ACADL, MRPS15, HIGD1A, SIX3, RWDD1, IFT20, ABHD2, RPL19, ASPNAT, POLB, PILRB, ARMC10, ADA, COL4A1, NSDHL, RNF215, CREBBP, TMEM256, AKR1A1, PTGER3, AEN, UQCRC2, MIDEAS, DUSP14, CA8, MMP24OS, RASGEF1B, SERF2, PANK2, SLC5A12, COL6A5, SYF2, RPLP0, COPS2, HERC2, EBF4, GCNT1, SEMA4C, CNBP, PSRC1, NCOA6, BET1, KITLG, HSDL2, C3orf49, CDH10, MRPL58, PDXDC1, NDUFA12, NUDT15, GEMIN2, RPS29, MORN2, PLGRKT, PPIA, NHP2, ZNF592, JOSD1, C1QBP, EEF1B2, PLTP, FGF2, GJC1, RPS15A, LONRF2, DCP1B, STRBP, MAL2, ANKRD52, LOC728743, COA6, ZNF609, PRKRA, FDXR, IDI1, RNF7, UBE2B, ADH5, AP1S1, HRK, PIP4K2C, SEC61G, ADI1, ATP5PD, AXL, MEST, TRIM72, TSACC, MDGA1, BEND3, RGS20, APOO, PSMD14, SETD1B, N4BP1, NACA, AUTS2, ERGIC3, COX7B, ATP5PB, CACYBP, TNRC18, SAXO5, C19orf53, TBX3, C1GALT1C1, UQCRFS1, PARD6G, NDFIP2, CDKN1C, SNCA, MMD, NFU1, RPRD1A, CHMP5, TBX6, RPL3, VDAC3, SCHIP1, TOP3B, FZD6, FOXP2, CLIP1, H6PD, CNTROB, MIMS2, LRRC14, TRIP10, NCK1, CFL2, GINS3, AIMP1, RPP40, ARHGEF39, DNMT1, ZNF608, PDZD11, PEX2, RPP25, CDKN2C, TEX2, ABLIM3, KIT, ACTA2, DIDO1, NUP37, BEND4, ATP9B, SMYD2, LIG1, PSMA3, TM2D1, PDCD10, SAT1, UBASH3B, HOOK3, BBS12, NUTF2, SH3BGRL, GFPT2, HMGA2, XPC, CCDC22, GLRX3, CSE1L, ELAVL3, TRAPPC6B, KBTBD4, COMMD1, SLC25A3, ABHD10, UBL5, IFITM1, AKR7A3, PHB2, ZNF740, SDC1, UQCRHL, CAMLG, PRDM13, TRIB3, EXOSC1, ADGRG2, MAP3K4, SGPP1, ANXA2, GABPB2, NEDD8, TSPOAP1, ROPN1B, RPL15, VDAC2, ACTR6, AMZ1, VBP1, CELF5, BAX, FUNDC2, CRTC3, NDUFA5, SERPINB6, KIF4A, SDHAF4, COPS9, GHITM, CSF2RA, UQCC2, RDH13, TMCO1, PGF, PARK7, RPS11, STAG3, DYNLL1, ELOB, UNC5B, EEF1A1, ZBTB21, SPHKAP, GREB1L, VAMP5, NAP1L1, KLHDC8A, ASB6, GEMIN6, AXIN1, MYL5, RPL26L1, LEP, GSTP1, ZBTB37, RETSAT, FEN1, CACNG8, GFOD2, HINT1, DMRTC1B, BTF3, LTBP2, GTF2B, GLO1, RPS26, HLA-C, RPL27, HS6ST3, RWDD2B, SDHD, MFHAS1, COMMD10, PIGK, GJC2, HSPA13, COPZ2, PGBD5, TMSB15A, ZNRD2, SLC22A23, HABP4, POU5F1B, TBCA, BCOR, TMEM126B, IFT52, RCN1, SHLD1, TMT1A, TRIAP1, LSM5, PLG, PDK1, TGIF1, CLCN6, CUX2, NUDT2, NPC2, SEM1, RPS17, METTL9, CRIPT, FOCAD, EPHA2, OTX2, DCUN1D2, ANAPC10, ZNF558, MYL12A, E2F2, SLC35F6, CAPN15, FRG1, SESN3, MRPL47, TP53I3, SGSM2, CACNA1B, GRIK3, FHOD3, HILPDA, PLEKHG2, ZNF385D, H1-4, HMGN3, RBP4, PSMB1, CD300LG, TIMM9, CYCS, PIDD1, PERP, GPM6B, ZNF721, PAQR4, GABRG3, PLK1, TP53BP2, RPL41, CORT, CYB5A, CD86, TUBGCP3, EGLN3, RPL36, ANXA5, TOMM20, KLHL18, SELENOW, RPS12, CSF1, TLR3, GPC3, SNRPD2, BMP7, RAB3IL1, TBC1D20, H4C12, DSTN, RPS23, MKI67, TNFSF13, CHN2, TRA2A, C12orf57, MYBPHL, RPL34, TOB1, SLIRP, KLF7, ZNF710, ATP5MJ, MXRA7, CPSF4L, ACBD5, NATD1, GRIA1, PDLIM1, BTG3, FGL2, MRPL27, SPTBN4, ZNF689, ELOVL7, PSPH, SYT2, RLN2, MANF, HMGN2, ISCA1, PHLDB2, RYK, ARHGAP42, TNFRSF8, CDKN1A, CCDC90B, ING5, RPAIN, CD302, SCRN2, SH2D7, ZNF48, CD70, BUB3, PSD, MORC4, SPCS2, TVP23B, TECPR2, PLXNB2, UBE2E3, RPL18, MDK, KCNC1, E2F8, EDA2R, UROD, STK38L, SUMO1, FOXS1, PMAIP1, TRIO, NDUFB7, P4HA1, CMSS1, DLG3, EIF1AX, OPA3, SARM1, RFK, KCNB1, E2F7, NDUFAF3, HMGB1, RPL26, SNRPG, OSTC, NDUFS8, BRMS1L, SNX6, MMP14, PRELID3B, LSM3, RPL31, LSM2, BORCS7, PPIE, CD99, COPB1, CPLX2, TAF11, KPNA1, KCTD11, LSM7, RNF213, AGO4, TMEM128, COG7, SUSD6, ILF2, JTB, STC2, AK3, WDR37, CNKSR3, PPP1R18, SPARC, MAVS, RNF19B, ADRB2, RPL10A, MMP2, RNF157, BLOC1S2, SNRPE, DCN, AICDA, UBE2C, SINHCAF, COA7, MICOS13, MLLT11, SUB1, CDK5, BOD1, KIAA0513, FAM221A, MGME1, SRA1, FBXL14, GNAI3, ZNF713, NDUFB9, PRKCG, BNIP3L, RORA, TRIM56, PSAT1, MRPL40, CST3, HOXD8, WDR76, RCHY1, SELENOT, CEBPG, TNIK, TMOD2, FBXO22, CALN1, RAI1, MCM3, H2BC8, C14orf132, RPL22, FBXL6, ZFAND1, DPM1, LOC102724594, PIGF, RPL24, SPRING1, ZNF157, METTL8, MCF2L2, SETD2, MUS81, SHISAL1, CCT4, SOCS7, PSMA1, CEP120, RPL18A, VPS29, AQP4, TPI1, SELENOK, GPX1, COL8A2, ZNF703, ZNF587, PRDX2, NT5DC3, GFOD1, SACK1D, TLE1, LMBR1, SMIM30, COL18A1, FST, HSBP1, MGST3, PID1, LMTK2, RHOC, MATN4, H3C8, NDUFC2, TRIM41, SLC24A5, CCDC110, GLI2, SNRNP27, C1D, PPP1CC, IFT43, SIAH3, ISCA2, SMIM20, CWC15, FABP7, VAV3, ADAMTS1, SPTBN2, RRM2B, WWC1, TSEN15, PLEKHF1, C13orf46, LMNA, TIGAR, ARHGAP35, PPIP5K1, CCNG1, RBM3, MAST2, SOD1, C4A, TMEM38B, PCDH1, SCARF2, IKBIP, CHRNA4, TMEM258, RPL9, KCNMA1, COX6C, CNN3, ATP5PF, RACGAP1, ATF1, PPM1K, SNAI1, LGR5, PLOD1, DNAJC8, HMGXB3, GTF3A, OLA1, EPPIN, KIF21B, LAMTOR4, MAT2A, B2M, DRG1, LYRM4, HSD17B7, ACAT2, KIF3B, PDIA4, SLC23A2, OCIAD1, RPL37, NPY5R, CCNDBP1, HLA-B, METTL18, LY6E, DRAM1, DGCR8, ADK, CYSTM1, GPRIN3, GGH, KANK3, NYAP1, NDUFAB1, KIAA0232, NTRK3, C11orf58, NHERF1, LRRC4, ABHD12B, RPL23A, PSMD8, FBLN2, DPY30, SC5D, PSMA2, TMEM131L, PCNA, CDK5R1, H2AZ1, SNRPB2, ACSBG2, BRCA1, PRKX, USP2, ESPL1, LVRN, SLC2A1, AGAP1, VWCE, SELENOH, TAOK2, MRPL14, XBP1, PCDHAC2, HCFC1, DERA, HPR, STK17A, SLC67A2, RSPO2, ASTN2, UNC13A, RRAD, SBK1, ARPC3, CRYBA1, LYPLA1, FOXJ2, ARL10, UBTF, TCF20, DNAJC5, ADM2, TRAM1, ZNF654, ZFP14, MAP4K1, ACTN1, MYL6, UBTD1, LRRC17, TRAK1, MRPL11, FOXJ3, TRAPPC13, YBX3, NXPE3, CMPK1, FABP5, TUB, SFT2D1, CEP104, PPP1CB, EIF3H, KBTBD3, CD58, DNAJB9, SUCLG1, SETBP1, DKKL1, INPP5D, RHBDL3, INO80, MIX23, FOXRED2, DYNLT2B, HIKESHI, CXCR4, SASS6, CBX6, RPL14, STARD4, GAMT, ZNF605, ART5, TTC23, IER3, LRRC7, SLFN12, NDUFB8, RAN, CKS1B, ZNF543, RIDA, TOM1L1, ARHGAP1, NSL1, AFMID, HECTD4, LAYN, PIK3R3, LRRC53, GADD45A, PTPRH, CIMIP5, MZT2B, DTWD1
Column: mmc3.xlsx-D56_2Gy_6h-gene_id

Paper: PMC11834077 (part 5 of 9)
